Paper: PMC12784809
Source: Rummagene, which extracts columns of genes from supplementary tables. Genes are given as human symbols even where the study used another organism, and not in the table's order.

Column: cancers-18-00015.nxml-Table_2-Code
Genes (6): GPR34, GPR174, SSH1, SSH3, P2RY10, SSH2
